Paper: PMC10104878 (part 65 of 99)
Source: Rummagene, which extracts columns of genes from supplementary tables. Genes are given as human symbols even where the study used another organism, and not in the table's order.

Column: 41419_2023_5788_MOESM3_ESM.txt--Unnamed_382
Caption: on five independent GBM expression datasets for all the human TFs [33] (Supplementary Table **S2**)  Supplementary Table S2
Genes (313): KLHL6 ZNF2 B4GALT3 TCAF1 VWA3A TBX1 SMARCA2 LRIT1 INKA1 PCDHGB5 ABCG2 GABRR2 TTC27 ZNF217 BORA NFATC2 GART RNASET2 SPO11 CILK1 CHPF2 DMWD RBPJL MXRA7 CBX8 YAP1 QKI ZNF614 UBA1 DCSTAMP GALNT14 NADK FBXL6 CMAS TLCD3B ZFP1 CASP10 RFPL3 KRT17 NOL7 TP53TG5 ZCCHC9 PRSS2 GRHL2 TPSG1 ZNF569 PICK1 GLRX MAT1A ZNF696 MPV17L TBXT ERGIC2 PLK3 CD44 SLC26A6 ATF1 WSCD1 ISLR2 KDM4A PXN CCN6 KLHL22 RBFOX1 CERS5 SYN1 RP1L1 LRRC36 CHEK2 ACTL10 H2BC14 MAP3K10 MTDH B3GNT7 POLG ADAM28 TEX13A CACTIN CEMP1 HNRNPC MAST2 JAG1 TBC1D10B FANCM XPR1 FBXO38 MRC2 NAPSA AKIRIN1 TEKT2 DST HSD11B2 NFAM1 RAD51AP1 GK2 SPEF1 HERC1 ACVRL1 CST6 LYNX1 SRC EPS8L1 NEIL1 HAS1 DYNLT2 KRTAP13-1 CRH TIMM29 MLN ITGA2B SCN8A DPP10 CLDN19 ADAM19 LIPA LSM14A NKX3-1 RNF214 AFF4 TLX3 PDE7A TNS2 GARIN6 CCL5 AMER3 KLK8 TCL1A CLPB CNBD2 RBMS2 SURF2 SLC23A2 EFNA2 HSPB9 ADRA2C PHKA2 NFYC GMFG UXT PSMB5 PPP2CA ZNF516 CHGA LY6D GALR3 NXPH3 L1TD1 ZNF443 MAGEB2 SYN3 HBQ1 RIOX2 HK3 GBP1 TBC1D2B ALPG SEC22B TNFAIP1 NPM2 NAGLU SERPINI1 CPEB3 TAOK3 PGPEP1 TRO CD6 SLCO3A1 ANKRD12 PTPRH ING3 SEPHS1 ZFPM2 SCAMP4 MINPP1 EIF1 ASAH2B ATP7B PLXNA3 XCR1 CTSG ZNF280A LRRN1 TTLL10 RMND5B CD4 PDE10A SPPL2B BEX4 SLC6A4 AMPD3 FBLN1 CCNF CCDC102B NIBAN3 ETNPPL MMP14 BBS9 CBARP ARSA ADARB2 RBM5 PDE4C CASP3 SACK1D KDM4B PRR4 NREP LXN CDYL PBXIP1 PRB3 HDAC10 SMARCB1 BPIFA1 C5AR2 RPRML TMBIM6 ARPC1A UVSSA SCN10A LILRB3 TRADD ARAP3 TASOR2 SPAST GDPD3 ADGRB3 CDC14B NUMA1 CHMP4A FRMD4A TP53I11 ADM2 MYH3 KCNK13 DRD2 CPSF1 CAPRIN1 ISOC1 NUBP2 AMBP RPAIN HMGB1 GLI4 CXCL12 ARFGEF3 TMEM207 CHD9 WNT3 DES BRMS1 C8orf33 PDK2 FITM1 RNF151 BUB1 RINT1 SLC4A3 GRIP1 CHRD F2 GLIPR1L1 TXN2 LIPF PHACTR2 UNC5B ADNP BTNL3 CDHR5 SEMA3F IL21R WDR48 CHST1 SPTBN2 TRPM2 CUEDC2 SCT RAB3IL1 BCL10 ANXA1 STAG1 PCSK4 SYNE4 THOC1 ATP6AP2 PPP6C SNCG LACRT ERCC6 CYP1A1 C1orf116 DIPK2B NISCH PRF1 C14orf180 ZNF625 C1R SLC33A1 GATAD2A TNK1 ZNF257 ZNF821 GLE1 KREMEN2 HPN C9orf50 TNPO2 RPL13 PNLIPRP1 VTN CYP4F2 ZNF552 SEC31B

Column: 41419_2023_5788_MOESM3_ESM.txt--Unnamed_383
Caption: on five independent GBM expression datasets for all the human TFs [33] (Supplementary Table **S2**)  Supplementary Table S2
Genes (319): BCL2L10 ZC3HAV1 CDH1 MSR1 CLDN17 AQP7 BPHL RARA CTSG SYDE1 TMX3 AMN SPRR2B CDH15 CBARP SLC5A4 PLG SMTN HSPB3 FNDC8 TAC3 PDE9A SMAD6 HDAC4 PINK1 SCN3B ZNF10 CCL23 MLEC SAMD9 REG4 TRPM2 RECQL4 GLOD4 CHST2 ALKBH5 AGGF1 RIN3 CACNA1H KLK4 PRSS8 TMPRSS6 POLM SLC6A17 OR10H1 CSE1L COPZ2 POGLUT1 VEGFB MASP2 FARSA ZNF30 PPEF1 PARVG GNG8 MTDH CD72 ATAT1 CSMD2 ATP1A3 CYP2C19 LMAN1 BLNK MYO7B LSM1 KYNU KRT35 CLDN12 LIPE CLCNKB TMEM190 TRAPPC11 NR2F6 SLC12A4 PKLR ESR1 USP12 GDF3 RPL22 COL26A1 PDIA2 MESP2 NFIB ADAMTS17 SLC25A13 SLC7A4 GLP1R FEZ1 SP2 DPH3 ZNF510 CLIP4 TPSG1 STAR KIR2DL1 NGB ZFP14 PACRG TMEM225 CEP41 LRP4 CCAR2 EIF4A3 ATRX WWOX NLRP1 MED1 FGF22 BSN LARS1 C9orf78 NEIL1 ZMYM1 CDHR2 MIOX VDAC3 DSE TMF1 TOM1L2 WIZ GPBAR1 SNAP25 SSRP1 TEX11 CDS1 HSPA5 ZNF93 AMN1 BFSP1 GGA3 HEY1 PMFBP1 TRPV3 HBZ PTPN18 CYP2E1 DNAJB13 ARL6IP6 RFX2 LBX1 DNAH1 KAT6A SURF6 HHLA1 CCL8 PRR35 FUT7 MBNL3 HBE1 SQLE RSPH6A SUMO2 MAT1A CHRNA4 APOBEC3D PLD2 CALCOCO1 TMEM259 KANSL1L TTBK2 LEMD2 EIF3L UBE3A AGAP2 MED17 TTC3 LRRC36 TFF2 PIK3R3 SLC28A1 PKN2 TACC2 ACTL8 MTO1 TTK DERL2 SPTA1 OPN4 GRIK4 RSPO1 ULK1 FAT2 CANX RETN HNRNPC SLC25A46 DOCK6 CIPC CFAP57 CYTIP MTNR1B SLC4A1 AAMDC FASTK TRMT1 GOLGA7B ARK2C SYT9 FOXRED2 PDE4C COL10A1 CD79A RARG TOMM22 SMIM43 NPTXR SLC39A14 SIAH1 WNK1 P2RY2 NUP85 EDN2 TAB2 QSOX1 PON1 ASXL3 SRD5A2 PAGE4 BLTP2 PRMT8 TMEM214 MRPL24 ADCY3 SIRPA HCK FAH ABHD6 MUSK LTA PDAP1 MOS RNF135 LMAN1L FOXP3 RRBP1 CCNP CCIN GNG2 ZDHHC11 ZNF644 SCGB2A2 ATP2C1 PI4KA EMD GNAQ ASB4 FAM171A2 NDC80 RECQL5 ADRA1A NOS2 KDM3B STK40 DUS2 JUN TEX261 GNRH2 NXPH4 CDKN1C SDK2 HPN KRT36 TRIML2 GBP2 ALPG ELF3 CISH OGFR DDX3X KRT75 GPR65 STK10 SLC8A2 XKR8 WNT11 NOL6 MTAP HPR XCL1 RAB3A SRRT PI15 ETV6 ALDH5A1 AOPEP MAPK13 MXD3 UBE3B ZSCAN16 UNC5A PIEZO1 CASP10 TNNT1 ZNF598 THUMPD1 CIZ1 GBA3 KLRC3 PDS5B CASP8 FBXO24 MAP3K2 VPS4B APOBEC2 RNGTT HSPD1 VWA5A ACVR1B MAP4K2 UBTF FAM161A FAM110D GRIK3 NUMB SCNN1A FOXRED1 WDR46 XPNPEP2 CORIN

Column: 41419_2023_5788_MOESM3_ESM.txt--Unnamed_384
Caption: on five independent GBM expression datasets for all the human TFs [33] (Supplementary Table **S2**)  Supplementary Table S2
Genes (306): TOP3B DTNA SCN4A CACNG7 PLEK2 PRSS21 PAPPA NUP107 COL4A3 PLEKHH3 HIF1AN PRKACG BSPRY MED21 HEXA DDX59 PECAM1 MVK ANKRD6 CUL7 SNX10 CD44 SLC25A10 OR3A1 MTMR9 ANK3 MAP3K7 FYTTD1 DYRK1B OSBP GPR183 TRPC7 PRPF31 SH3BP4 TSPAN10 HIF3A KRT36 NFKB2 NUTM1 RELT CHP2 CAMK2A NXPH3 ZNF14 TAF11 CDK15 KIF20B TRIM14 PNOC WNT8B ABI3 FADD SLC5A2 SATB2 CLEC4A RPL30 EQTN BET1L B4GALNT3 GGA1 SLC4A1 SPAG1 RET CHRNA6 GPX4 NTN3 PPP1R14B GRM2 MUSK FANCA BTG2 IL6ST CLCN7 USP34 POLRMT HDAC6 ELK3 KRT83 ALDH6A1 F12 TRIM31 TRAF4 NCOR2 NEURL1 GPRASP1 CPT1A UPB1 POLR3F MTUS1 C1RL NECTIN1 CCKAR DLAT ESR2 STARD3 ZSWIM9 MUSTN1 EFNB2 GNB3 ESRP1 PCSK9 SPATA6 RBM4 KIR2DL1 MGAT3 NOL10 CAMLG GPBAR1 TMEM95 EIF1AX ARHGAP9 PASK TMCO5A MAP4K2 ZNF551 PPP1R3F RPRD1A COXFA4L3 PIAS1 OTUD4 GATA1 SLITRK5 PLA2G4F PTBP3 MAMDC4 CCDC70 PHF7 GTSF1L SPTBN2 CYP2E1 SH3BGRL2 MRFAP1L1 ABL2 GYPA PRDX6 SPMIP2 RAB3A TTLL10 SLC5A9 ASMTL CALD1 STXBP6 ODF1 TBX3 CD109 GPRIN1 GNL3L CLPTM1 DIRAS3 ANXA9 REV1 AMBN SCTR CMC1 NPPC GPR25 STMN4 AGAP2 TLL2 ENTREP3 CAMK2B CYB561D2 HLF ZNF609 IQCF3 CHTOP LANCL1 RIN1 HIPK1 ZNF384 PHLDB1 FNTA TTC9 SLA2 PLEKHM2 GARIN6 ARHGDIB ZBTB40 FSD1 ZNF524 RAD54B NHERF4 ELAVL1 CKS2 CRB3 FGF6 CASP2 METAP2 RMND5A GDF15 MANSC1 PSPN GP1BB GFOD1 CDCA4 CCNB1 LIG3 ACY1 G3BP1 HMX1 CD40LG OPA3 CXCL11 POMT2 MED30 GSC2 NR2E3 RBSN NAP1L5 CYP2A6 BICRA WAS RP2 CYBA GSTM4 ACVR1 WDR59 URB2 AIFM1 NFKBIL1 C6orf163 TBL2 TCAP PTPN12 ABCB11 KDELR2 GIPR MXRA8 PROS1 PLEKHH1 VAMP8 UPK1B SSTR3 PRSS3 MPL ARFGAP1 DOK4 RAC1 FZD5 ALX4 ZNF195 SRRT ZNF222 SLC10A2 GGPS1 CTSZ THRAP3 KRT20 CD1B LIPF SNCB SH3PXD2B FAM9B DPEP3 CERK CD1A RRP12 RGS20 TAF9B BICDL2 HNRNPLL ATP8A2 CHMP6 MYBPC2 CDC20B NCF4 TGM4 DNAJC5 POLR3C AGFG2 SH2B1 RHBG CABP5 PRSS33 ASB13 CASP6 CEP19 FBXO10 CHST3 NPBWR2 YTHDC2 LTK ENOPH1 WSCD2 EDA SLC25A1 ADRA1D KCNB2 TMEM255A DCAF8 GYPE MSI1 TKT SPMIP9 S100A6 MBNL3 SOS2 PON3 PARVB NBPF3 MLIP LDB3 TMEM259 PRPF39 IFNL2 RAB27B

Column: 41419_2023_5788_MOESM3_ESM.txt--Unnamed_385
Caption: on five independent GBM expression datasets for all the human TFs [33] (Supplementary Table **S2**)  Supplementary Table S2
Genes (314): CHRNB2 HES7 TEX14 SLC35F5 TLN2 CTSZ GDF9 NADK EDA CLEC7A POMK MYBPC2 CARMIL2 KCTD2 HBE1 ACAP1 VPREB1 HOMER2 MTDH TCERG1 STAT3 GRB10 KSR1 RPS7 STK11 CCDC149 PLA2G4A CCL28 ACRV1 TOM1L2 TH THADA CCDC34 RNF34 CD46 GKN2 VCPIP1 FSD1 VSX1 ZER1 LRRN4 OPTC AKIRIN1 LILRB5 GATB LURAP1 F10 NPPB HACL2 PDCD2L GLI2 OVOL2 DPM2 HRH3 NUDT12 PRDM12 ULK1 CLK3 NLRP4 C10orf53 SYN3 IL17B RAB2A ADARB1 EPOR LY6G6D ZC3H4 THPO TLNRD1 CFAP74 PTGER1 RPL3L STAG3 CP SLC22A17 IFITM2 LIN9 NTAQ1 SLC25A1 AMHR2 KIAA0319L SHD CUBN ZHX2 PDIA2 LUZP4 MEP1A ZBED5 CBLC NEK10 FBXO42 EXO5 FHIP1A TPSG1 C15orf62 MEIOB MATK RNLS ARRDC3 KIF2C RSPH14 COQ8B PRODH P3H1 KIAA0513 RHCG NMI CACNA1A TMEM184A NLRP3 ZNF562 MYOF ZDHHC22 TMEM115 LUC7L3 SNCG TAL1 FAAH2 SPICE1 TRAK1 ZNF561 GPRIN2 ACAP2 CPN2 CRYGA ADAM7 GPR171 GTPBP10 TAFA2 SLC25A14 PA2G4 TCF12 ATG9A TICRR C10orf95 MPO PLA2G5 KRT85 LILRA6 DNM3 WDR59 RBFOX1 MAPK1IP1L WDR1 PARP2 LZIC NUTM1 RIPOR1 GRM4 JOSD2 PTPN18 GZMB ATP23 CACNG2 ZNF771 ZNF134 ZCWPW1 SZT2 HDGFL3 NEU2 B4GALNT3 SOHLH1 PKD2L1 FBXL12 AMMECR1 TPO CSHL1 XKR8 MYBPC3 MRTFB FGB USP37 MICA ZDHHC11 LAMC1 NCR1 LIMK2 RUFY2 ZFP2 PSAP RTCB MAPKAPK3 ALDOB CD53 DLGAP1 SERTM1 MTRF1 CEP192 SGSM2 JAG2 NBN C1RL MEF2B C2CD2L HEXB IGHMBP2 RPS24 OPRD1 GAS2L1 TP53I11 RNF150 CDC42BPG TSSK2 C20orf204 ERLIN1 STAR ABCC3 HOXB3 ACE2 CMKLR1 SDCBP CDHR2 RAP2A TNNC2 TUBGCP2 TACR3 KCNV2 FCER2 SLC7A7 IQCC PLEKHJ1 SUMF1 KCNN2 ABHD2 PTCRA PPP1R14D RASGEF1B PLA2G4C GCAT DYNLT3 CACYBP SAMD4A USP30 SLC1A7 KLK8 THOC5 ESRP1 DHFR2 NPM1 DBF4 WDR55 HCRTR1 TTF2 CDKN2C SEMA4A GOT2 SPTLC2 FAM187B GGH SLC2A4RG MIP KLK6 ZNF16 EGFR BTF3 CROT ST13 GDNF DMRTB1 PDGFB PPP1R16A KIFC3 CD40 NECTIN2 CXCL14 ETNK2 H1-1 IDI2 FLYWCH1 ARHGAP33 SP3 SLC30A5 SRC BCL3 KRT7 MEI1 HADH CDX4 FGF18 FOXA2 AUH CLASP2 TCTN2 RPL10 HNF1B FMNL1 NUP153 TRAF7 PRKCG ZNF124 THBD LRBA KLK4 MYO1C TUBA8 PHF20 PON1 IFNW1 PCDH12 ANGPTL2 SIGLEC5 L3MBTL1 DBNL CLIC4 RIOK2 MOAP1 SLC1A4 RAI1 KCNJ3 SERP2 KBTBD6 ACIN1 RTP3 SLC12A3

Column: 41419_2023_5788_MOESM3_ESM.txt--Unnamed_386
Caption: on five independent GBM expression datasets for all the human TFs [33] (Supplementary Table **S2**)  Supplementary Table S2
Genes (306): PLEKHA1 MMP2 SPTBN2 CDHR1 CTSE MAGEB1 STAT5B HFE MYL3 KCNAB2 CYP2E1 LAD1 C3orf70 CYP4F8 CD276 TPR ARHGEF9 HOXB1 TRIM45 BZW1 PDIA2 SUPV3L1 CELF6 GPR158 NENF CHRNG ZFP36L2 PARVG SMAP2 SAFB MSH4 SYNJ2 ATP23 PAGR1 FCF1 SMYD1 DNAJC3 SHMT2 DUSP1 GSG1 PPP1R3E CCNA2 SCN3A MYBPH CD1C ASB13 MVK WAS TMED8 HOXC13 GML PON3 GARIN3 SLC7A6 GRIK5 WFDC9 SLC68A1 R3HDM4 RAB36 SYNCRIP WAPL BCL6B MTFR1 SPIB CACNA1E SBNO2 TRPV2 KANK3 REEP1 CLN5 INHA RAX2 SLC27A2 NR2E3 GPR50 AFF2 CRTAC1 NID1 HTR3C TRIO MYO1G DNAJA1 RAD23A TOP2B REEP4 ID2 TADA1 NR6A1 CD79B TFF2 LFNG PCDHGA10 SLC33A1 ATP6V1B2 ELF4 PLA2G6 RCOR3 STX5 SYNGR2 TEKT5 ERCC1 AMBN DHX40 SRF MAVS TNFSF12 FCAR DYRK1A DNAH3 PLPP3 SPO11 ADGRL4 ZNF446 ANKRD16 PTH2 CENPK CRYZ C11orf42 CTSA PLEKHH3 IL18R1 NUP160 CHRND MMP26 ULBP2 EVPL RGS7BP TAX1BP3 CA7 ZNF182 CARD10 GPER1 CCDC9 CNN2 RHOF CEACAM3 INO80D ERI3 PFDN6 YWHAB RIOX2 CD72 ADAM12 MDGA1 PMFBP1 SPATA31G1 GPR108 DNAH2 AGL KLC3 SMCP PFN1 IL23R SLC25A31 NEUROG2 KCNA5 FYB1 GSTA4 RREB1 CDK2 SLC1A6 HERC1 RRAS TPP1 FGFBP1 GRHL2 HCN4 CNPY2 HNRNPD PWWP2B XCR1 OR3A2 TMEM107 LPAR3 LSM4 SORT1 ESRRB SPAG8 CFH MT4 ADRA2C ACOX1 THOC1 FFAR3 BTAF1 TECTB AVPR1B SIGLEC6 DDX55 FBXW2 MYO19 MEX3B PLA2G1B CPNE7 NSL1 TRPV5 PCSK2 HNRNPM PTGIR ABCF1 OSBPL7 L3MBTL1 GOLGB1 SLC25A42 TESPA1 NPC1L1 POLD4 NRAP COQ7 UBTD1 GP1BB TTF2 WDR37 EMILIN1 POLR1B SYT15 SMPX RASAL1 USP7 PODXL2 ATP2B3 SFTPC PSD TLE6 TNFRSF11B RAD1 ARL5A MMP13 AQP3 LPP FNDC5 PPP1R3A ZNF189 KEL BFSP2 HAP1 GARNL3 LATS2 ARTN FAM171A1 ATP2A3 SEMA4F SLC35F2 MFNG TNNI2 RFX7 SIRPA CDH15 DLAT SACM1L CAPN12 STXBP1 ZNF112 NEK1 SLC30A5 NHERF2 CLDN16 OBI1 VAT1 RBMX2 USP10 PRDM14 CCNB2 MMP24 RGR SLC43A3 LAG3 NOVA2 SMIM3 SSR1 STAR PMS1 PPP2R3C MRPS34 KDM5B AVPR2 TRIP4 LY9 MEFV CD79A MYH2 SSTR2 GATAD2B IFNA21 FRS2 UPF1 SLC34A3 ZCCHC10 SEMA3F TMEM144 FBXO34 MLNR FRS3 CYTH1 PPM1F F13B TTN TPST1 R3HDM1 C8orf74 PRLR SBK1 PPIL2 CCDC22 FGF17 SUZ12

Column: 41419_2023_5788_MOESM3_ESM.txt--Unnamed_387
Caption: on five independent GBM expression datasets for all the human TFs [33] (Supplementary Table **S2**)  Supplementary Table S2
Genes (303): DSE STK4 SNAPC5 YIPF3 WDR3 ADAD2 GRIN1 PGGHG RIMS3 HADHA FCER1G IGL RTL3 CT83 ATP13A3 DCLK1 POLR3D LRP4 SLC28A3 SERPINI1 DRG2 CNST CYP2E1 ANO8 MAPK8IP2 USP15 HS2ST1 TRIM21 KRT25 CHRNE CHRNA4 LGALS12 DUSP8 SUGP2 ZSCAN21 PROM1 HPD PSMC4 SULT2B1 RNF214 C17orf100 PNN BOK MYADML2 MYH4 HGD ZMYM6 ZNRF4 KCTD16 TNC PALLD RIMBP2 PLA2G5 PASD1 LGALS13 TEX47 ELAC2 ACTN1 LYPD4 ZNF460 KLK2 ARHGAP18 GON4L SRSF1 HNF1A TTC4 MTMR8 RSPO4 TPSAB1 CAPN6 LARGE1 TBPL1 KHSRP ST3GAL1 LYPD3 SYNJ2BP TBX5 H1-1 PLEKHG3 HABP4 BRD7 TSR1 ELF3 SLC41A3 TBCD PILRB ARSD IL36RN ZNF839 PLCH2 ZNF749 VNN1 STAR CCNB2 CAMK2N1 LAMC2 RRAGC TTI2 TDRKH MAP3K10 ESD PRMT5 ADAR HMBOX1 COL9A3 TNNI2 AQP5 BCL2L10 TSC2 PCDHGA3 ZBTB5 PTCH1 HNMT SS18L2 SPRR2G WDCP XDH GUCA1C TEC HOMER3 KHDC3L MAP2K2 TPD52L2 KIF12 NRL PTGIS PADI2 NCOA5 EPB41L4A GSTA3 NEK1 ZNF700 CHRM4 XKR4 MOGS SLC19A1 PCSK6 ZNF669 SIX2 PSPN B3GALNT1 VGLL1 EHD1 SFTPD MAPK8IP3 ADGRD2 LCN2 AGER RUFY3 FZD9 VAMP1 NCAPG SURF2 ITLN1 ZNF426 TUBB6 HPSE2 SH3BGRL FREM3 RTF1 ARMC12 IKZF4 OSBP2 GPA33 PRSS33 PTPRC RIMS1 FAXC ZNF3 POLDIP3 NDUFB8 PADI4 SLC5A2 RXFP1 ITPKC NMUR1 WDR83 CXCL6 PAK3 F2RL2 CLSTN2 BICDL2 PPIA SLC6A5 CSF1 NKX2-1 U2SURP GRAMD1B CD164 SLC6A15 SOCS3 EPM2A PAIP1 PDCD5 BCL2L1 UCP1 PROZ ERAP2 RHO KCNJ5 HPS1 CPSF3 MTSS1 CAND2 NRSN2 ABCB5 TAF1 SERPINC1 USP34 SNAP91 DDX17 NFXL1 PPEF1 RPL8 CYP1A2 GPRC5D ADAMTS13 NBPF3 HFE PRDM11 SH2D6 PEAK1 CTSW CD82 CHMP6 TJP3 TRPM1 GP1BB TLR6 HNRNPUL2 APCS CALCR CACNA1F MYO15A TMED10 LRTM2 RAB4A SPINK5 BUB1 C11orf24 SSTR2 NSD2 CLDND1 CSNK2A1 PLA2G2D MYBPH REG3A SMG9 ABLIM2 BMI1 SLC4A4 RNF121 NEU3 NFKBIL1 SPPL2A SEMA4G LTBR DNMT3A MFSD6 COL6A2 LARP4 SAG CXCL2 ATG9A TP73 EDDM3A CCL28 FBXL18 PHKA2 ASB12 OPRL1 INS ADPGK PSG3 SLC43A1 PRKG2 GEMIN4 LZIC AADAC ARHGEF11 GPHA2 TUB SULT2A1 USP6NL HCRT MTPAP GDPD2 R3HDM4 MMP11 MTMR4 ZNF436 PIK3CB ADAMTS12 ZNF765 OSTF1 RGL4 TSNARE1 ADIPOR2 PLAAT2 AFF3 MGAT3 HDGFL3 PDLIM4

Column: 41419_2023_5788_MOESM3_ESM.txt--Unnamed_388
Caption: on five independent GBM expression datasets for all the human TFs [33] (Supplementary Table **S2**)  Supplementary Table S2
Genes (304): REN AGTR2 GPR162 CNNM1 SOCS5 HILPDA MAP3K6 VPS35L VAMP5 H2AC16 NFATC1 FPR2 SRRT PPP1R14D ACSM3 REEP4 NTF3 HOXD3 SUGP1 MBOAT7 SHANK1 POLD1 SOS1 NR2F6 GPR65 RGS19 LYPD4 EDA TPO EPHA8 TMEM35A SNRNP48 JAM2 DNAAF8 GRK5 SNAP23 ZNF839 LRP2BP TRIM14 TAPBP LRP12 TBC1D9B CREBL2 TERF1 WWP1 AQP6 CACNA1E SPTBN2 TIPIN ZNF561 PEX1 TNFRSF21 ZFP57 ATP6V1C1 TP63 RNF186 SEL1L2 SLC14A1 MMP1 ITGA5 CRB1 ZCWPW1 ERN1 GLMP POU2F1 NME4 SKA1 FCER2 CRHR2 NLGN2 FTCD CDC42BPG NFKBIZ ARTN DDC CHRM4 SATB1 AGXT MTNR1B LSM10 SERPINA4 CISH CLTA GEM HRH3 LIMA1 PDCD6 ZNF783 SEMA3E POMT2 ZNF649 JRK ADCY2 PLA2G2E ELSPBP1 TMPRSS15 UBE2G2 JPH4 VNN1 RAD52 MYL3 DEFB119 MS4A2 SMYD5 DNTT TMEFF1 TSLIG3A KCTD4 NF1 ODF1 CARD14 CCR8 KLC1 SMG7 LTB4R ZDHHC8 SPMIP5 RTEL1 MUS81 PTGES2 SPATA31H1 PHF6 HOXD12 FBXO10 BLZF1 CSNK2A1 TENT5C ACP4 SIGLEC8 OPTC ANKRD31 C6orf62 TPST1 PAICS UBAP2L MYH2 FAN1 CDH3 DNHD1 DCAF10 RNF182 GPR12 SIPA1 RSPH1 PRLH RAB3A PRSS50 TP73 MDK INA BMF ZFP37 CACNA1A IL24 LIG1 ADGRF1 CALR CENPL ZNF74 TMEM94 RGS9 NEU3 DCHS1 TACR1 TFAP2B GUCA2B ZNF804B GAS2L2 RBSN MTHFR GREB1L ACY1 PACC1 BCORL1 OR11A1 CDK19 STX11 PID1 ATXN7L1 RPL39 CST8 ZNF2 YPEL1 PLAU NRP1 ESS2 SRPRA PSMA1 HES2 TBC1D5 TTF1 ZNF439 SIRT4 PNLIPRP2 ADAMTS20 CDC42EP2 PDLIM7 AUH POU2AF2 FNBP1L ZNF771 MYOC CIAPIN1 CLCNKB TNKS2 UFL1 BCL11B RUSF1 UNC50 EXOG TGFB2 PYY MAP3K11 GABRA6 FGFBP3 ZSCAN26 GYPC ZNF830 RPS10 IL17C TPM4 CHRNA2 TRIOBP TMEM190 TEF LHB ZNF614 CHRNG RS1 RAB8A PGM5 PCDHA6 COX7A2L HCN2 ARMC3 DHX38 PABPC1L CHIA NOTCH3 TYRO3 CRY1 CYP2A6 TAF2 FBXO11 LHX1 PRDM13 USP49 IL33R MGAT5 SCGB1D2 POT1 SNX8 BBS7 ST14 BUB1 TMEM87A CIDEA FRRS1L RCSD1 PIGT TFB2M SLC5A5 PTH MMP13 ITIH1 SRC LYPD5 PI3 ARHGAP29 SERPINA2 TAF4B FAM3A PBX1 SPATA16 PTGS1 EPAS1 THBD SMAD6 NPAT ANXA4 SZRD1 CCT5 ANKRD24 FAM187B LRRC75B TMEM234 NRIP3 OPRM1 BAZ2A CYP17A1 FAM53A RASL10B COXFA4L3 JADE3 CD320 MAP4K3 STXBP1 GLRA3 LRRFIP2 LGALS14 SYDE1 TUBA1C PATE1 PSPN

Column: 41419_2023_5788_MOESM3_ESM.txt--Unnamed_389
Caption: on five independent GBM expression datasets for all the human TFs [33] (Supplementary Table **S2**)  Supplementary Table S2
Genes (290): GSS CLK3 PRLR RASGEF1B SLC6A12 DRD2 PPM1B SNAP23 KIAA0586 NR0B2 BHLHE40 TRIM10 ATP6V1E1 HEYL ITGB4 RRN3 NHLH1 MESD TGM6 MYL11 PHLDB1 CREB1 ARHGAP26 PDE6H SIGLEC9 ATP4A ATP8B3 UTRN PRDM11 SMURF1 SSX1 CALU NDRG2 ARMC6 SPATA2 HMGCS2 TCL1A ATG13 RFXAP FAM120C CHRM4 TEPSIN XPO7 MAP7 NOL11 EFEMP2 TTC22 LHX5 BRDT SCGB2A2 ZSWIM8 ZSCAN21 UNC45A RPS28 TSPO2 NXPE4 PTGR1 TSSK2 MME PRMT2IP RHBG CCDC87 TACSTD2 PCIF1 AQP6 SS18L1 OR10H3 DOCK6 CALML3 MRPS17 PIGY IGLL1 UBXN4 LMNA GON7 POLE ZBTB38 P2RX6 TFAP2C TRIP11 DSPP LMTK3 ZNF22 SLC35A2 TVP23B TCP1 SLC6A17 NUTM1 EML3 MTOR KLHL20 USP5 HLA-DOA USP35 RAB14 TNPO1 ZNF804A PNCK WWP2 TUBB4B BEND7 ZNF8 PTOV1 RTEL1 RSPO1 FASTKD4 CXCR5 RPL3L EIF2AK3 ACVR1B FHOD3 NME4 VPS33B SERPINH1 TRMT61A LGR5 MUC16 RNF43 IL1RAPL2 KASH5 QRSL1 XPO4 MRPL38 PLA2G2A SLC26A1 CEBPE SORT1 ARHGEF3 TRIM31 VPREB3 TTBK1 NRBF2 ZNF79 CREBZF GYPA CD180 IGL NOS1 DENND5B PKMYT1 GJA5 ZNF33B OR10H2 TEX261 FAM9B UBE2D2 BAIAP2L1 SGCD PAGE1 MOS B3GALNT1 SLCO2B1 SPAST TRPC5 C2orf68 ST3GAL4 METTL27 HSD3B1 TAF5 DOK2 ARL8B EPCAM GRK2 C10orf88 CCL1 CD14 CXXC1 E2F4 SERPIND1 STMN4 SPTBN2 BPI WNT6 BTRC PLOD1 RHOG MEF2B VSTM4 CCNL2 SLCO1A2 PNLIPRP2 MBD4 SIGLEC1 VDR IGHMBP2 MFSD6L YIPF6 BRD3 SSTR3 ASCL3 SPPL2A MYOG ETV4 FUT7 KIF18A ARHGAP9 ZNF436 PIK3C2B ZNF366 MED16 ZNF707 C1orf115 FBXW7 TGIF1 IGSF9B SUSD4 MTAP IGFBP4 VIPR2 PAK1IP1 PRXL2A ACE GPRC6A TP53TG5 CAPN9 KLK13 MRPS2 TMSB10 ADARB1 PDCL PRRC2A KRT75 NOL4 FAM194C PC ANXA2 LMOD3 CIITA INTS7 CELA2B MAGEA10 BAALC SIGLEC7 PDGFD SLC1A5 NIFK ISG20L2 SLC17A8 SYN1 SERPINB8 VN1R1 ZMYM6 CHRM5 RGR KIF1A SLC66A1 BTG1 RHOT1 KPNA1 RBBP9 USP15 OPRL1 LRFN3 GDF9 CFHR2 ARL4D SLC7A1 KPNB1 JPH2 TMEM267 PNO1 GGTLC2 NTN1 SUV39H1 DR1 VPS11 KLK11 TMEM115 CD5 MMP20 IFNA21 TRAP1 SRSF3 REEP5 CADM3 MYH14 TEX13B CDK19 TNNC1 CEP41 SEPHS1 ZDHHC15 GALT ADAM28 TOM1L2 FGF8 SCARB1 ZNF804B XRCC3 CELF4

Column: 41419_2023_5788_MOESM3_ESM.txt--Unnamed_390
Caption: on five independent GBM expression datasets for all the human TFs [33] (Supplementary Table **S2**)  Supplementary Table S2
Genes (296): BBS7 SIGLEC8 GNA13 IBTK PPP1R35 CENPU COL9A1 TUBGCP4 PTCH1 CCNP RFT1 GLP1R SIL1 PEX5 AMN PATE1 TNFRSF4 ZSWIM8 FSTL5 NCKIPSD MECP2 PRDM13 B4GALT1 SKP2 ZBTB40 GAS1 SQSTM1 AQP3 ZNF74 SAG ATP2A1 METTL18 AMPH ZNF100 RAB1B SLC7A5 DCTN4 VPS33B SMO PPIL2 KANK3 SPDL1 PTER NFS1 FASLG CKM TBCD IMPG2 TXNDC5 HEATR3 TEX13B NPAT ATP2A2 ERN2 WDFY3 SLC24A3 TIMP1 ANK2 RIPK1 SPSB3 PANK1 BGN PAX1 MRRF MINDY3 LYPD4 L1CAM TINCR SOAT2 DBT GPRC6A UPK3A IFITM1 PVR SEC14L3 TUBB6 TGM2 RAF1 ANXA7 SMIM3 ANKRD18A BRD4 STIP1 GTF3C3 ZNF84 PWWP2B PLD2 CD5L ZNF177 SLC22A7 SCRN1 PTCRA EIF4E2 MPL KCNAB2 OSGEPL1 CHRNA2 RAB42 HBEGF BPHL CYP2J2 NFATC2IP LHX3 ZNF267 NPPA NOP16 PRC1 COIL LHX5 ACLY DNAAF5 MTARC1 CARD10 HAT1 TFE3 TIE1 KRR1 INS U2AF1 HCFC1R1 SIRPG PHTF2 GLE1 PELI3 NTSR1 USP12 WNT3 SLC1A5 IRGC SERPINI1 CD300C GATA1 ABCC6 H3C11 FGF4 SAMHD1 CNR1 COPS6 ANXA9 ADM2 TNFRSF25 GMNN CDKN2D RBMXL2 ATP13A5 PTPN13 WTAP ZMYM3 NF1 ZNF285 CEP126 GYPB TSPAN4 UTS2R EPHA1 RADX AADAC ACTR8 CYP8B1 COLGALT1 HACD2 SP2 CABP4 ICOSLG STK11 EPOR SULT2B1 SGCA LILRB3 NEK4 SYN2 CRTC1 CWF19L1 ACBD4 ZNF682 COPE STYK1 THOP1 RAP1GAP XCL1 TMCC2 TAS2R9 HECTD3 MYO15A PRND MYBPC2 GALR3 SART3 ERBB2 SLC49A3 ZBED4 ENOPH1 LHFPL5 MPO PRKG1 TOGARAM1 IMP4 CEACAM3 NLRP4 GUCA2A HBZ CIAO3 MSC FBXO17 SIK2 COL11A2 BCL7A FUT2 SLC25A53 ROR2 KLK2 MESP1 TNNT3 MAGEC3 MUC3B NLE1 SEC62 TRABD PUS7 CASKIN1 ARHGEF7 GLB1 DNAJC22 TRIM17 PCDHB13 SEMA3D COL6A1 SSX3 PROSER1 TJP3 ZNF559 ODAD4 ADGRE2 C5orf46 G3BP2 BRF1 FABP6 APOL4 PILRA TMPRSS4 ALDH5A1 NUP155 INPPL1 C4orf17 FHIP1A CAMSAP1 TAP2 DPP9 RIBC2 PCED1B IL18R1 CYP4F12 SOS1 ZMAT5 GDF10 KCNQ1 HMGCL CD2 TRPV3 PRDM16 PLS3 KMT5C TMED10 TPPP2 NOS2 NUP214 STX16 CDK2AP2 PHF20 URB1 TFF1 NFKBIL1 CAPN12 GJB4 ADRA2C SMURF2 TXNIP FYN PEX10 PGRMC2 ZFYVE9 TNFSF11 LCP1 APOOL PITX1 KRT24 TAFA1 TTR OR1A2 CHIC1 ZC3H12A WFDC2 KCNK4 LILRA1 CIMAP1A BIVM

Column: 41419_2023_5788_MOESM3_ESM.txt--Unnamed_391
Caption: on five independent GBM expression datasets for all the human TFs [33] (Supplementary Table **S2**)  Supplementary Table S2
Genes (301): WAPL ATF2 TCL1A NALCN TM9SF1 CNGA1 GID8 CLBA1 COMMD8 PMS1 GARRE1 CD36 MIA2 KIR2DS3 HOXB5 PLD3 THBD SNX32 NPEPL1 LILRA5 ADRA1B ABCG5 THRSP PTH2 PLEKHB2 TP63 MPO CELF5 NAGPA HHLA1 NOX4 SPAM1 FAT2 YBX3 HPCAL1 NTN1 SLC25A24 ALDH1L2 ALPP IQCC KIR3DL3 APOBEC3D ZER1 HNMT AGER ZNF133 DNAJC13 RIN3 FGF5 PCDHA5 NCAPH2 BOK BMP7 TFF2 GART PDPK1 SMARCA5 ZNF184 ZNF202 PDE3B XPR1 SFTPC TINCR RASSF7 BTRC PERM1 PAOX CDC7 MYH14 SOX1 IGFALS LIG3 ZSCAN9 GNAT1 RGN CHD2 ME1 RAP2C RRP1B P2RX2 SGTA PLCB1 HMGN3 PPP2R2B LRTM1 IPO4 ZMYND8 OGDHL PLXNB2 GRIN1 IER3IP1 TNXB PRPF38A TPSAB1 FAM20B CLU CISD1 PLCXD2 ADARB1 CELF6 HFE GP2 LECT2 PIKFYVE EXOSC2 VMP1 ZBTB37 KCNC2 SHBG FGF23 SKP2 CD4 VDR DAG1 UBASH3A USP3 CFAP206 ARHGAP21 STIL EFNA3 MXD1 IZUMO4 SYT1 SLC61A1 SPPL2C FBXL18 NGF TNP1 ZNHIT2 PRSS21 HEG1 GZMK NUP62CL IKBKG CDHR1 LCN1 INTS5 YRDC KLC3 COPS2 HTR1A LGR5 URI1 SPATA31H1 POLR1E SLC2A10 FNDC5 TBL1Y HDAC10 IDH1 CD19 HECW1 LRBA ACTL8 UAP1L1 NAAA PRDM14 TBX19 KIF5A POLR3C PKD1 ZNF407 MYH13 PRKACG GPR52 GOLGA8A HSD11B1L GREB1L ASAH1 GPR65 CFAP410 TIGD7 BRAT1 ZSCAN2 PI4K2A ZWILCH TAB1 VMA21 C11orf16 MYO3A TOX3 GUCA2B INPP4A FNDC9 TMEM151B MAN1A2 OR2F1 OR51I2 MMP11 UTY ACTG1 TMEM190 USP10 GSDMC BAP1 CYP2E1 TBX5 GHRH TRIM62 RPL23 LILRB5 H2BC12 USP1 SRM SUPV3L1 MPL ZNF335 ZNF787 GALNT1 CORO2A COG5 UMOD TRPV6 TPD52L2 SAFB2 SGSH TSPYL1 PEBP1 CAMK2B SPC25 ACP4 FGB SLC2A9 CCN1 AIMP1 RANBP3 PAK6 KIFC3 SMTNL1 CYP26A1 TMEM161A LYNX1 GPR15 TENT2 FGFRL1 USP46 ATP6V1G2 H4C2 FGF6 CD3D CFAP74 ANKRD24 SRPX2 CD59 NDOR1 SEC14L3 NPPC GEMIN4 OR2K2 H2BW2 CBR1 BPNT2 RUNX1 CXCL6 ZNF236 ZNF285 PNPLA2 EDA DHX34 BCAN CACNA1A PIMREG NUF2 TMCC1 FHIP1A EPX HSPG2 SSTR1 SPTBN2 MYO19 IMPACT CHAT TBXT PAAF1 VDAC3 TWF2 N4BP1 RHAG SCN2B LRAT PXMP4 GJB3 GIP PJA1 SMR3B KHSRP ITPRIP GABRP GZMH AJAP1 ADPRHL1 TMT1B EHD4 RND2 CLDN14 NEK2 AMHR2 PNN AADAT ATP6V0E1 ITPRID1

Column: 41419_2023_5788_MOESM3_ESM.txt--Unnamed_392
Caption: on five independent GBM expression datasets for all the human TFs [33] (Supplementary Table **S2**)  Supplementary Table S2
Genes (294): MMP24 PAGE4 MAN2A1 GLRA3 ICAM2 GTPBP1 KIF23 TUBA1C ELOA2 COG4 IL17RC MGME1 SLIT2 GATA5 SYNJ1 MAP3K10 TBX4 TACR1 SCAMP1 PHYHIP CACNG5 MCHR2 RECQL4 WRAP53 GCLM LRRN4 TAS1R2 AMHR2 CREB1 CYP2D6 ZMIZ2 NFKBIL1 SOCS2 WNT11 SESTD1 ICA1L MAP2K7 KCTD17 NCK1 TNFRSF11A CSNK2A1 ACOXL RSRC2 LRRC59 CACNA1E PCSK6 GID8 AGGF1 SYAP1 ACTR6 RNF214 CFHR2 MYOM1 KLHDC7B CIROZ AGPS GBP3 GUCA2A STX5 COL4A3 ZNF419 DUSP1 SPTBN4 STAT6 PSME4 COL13A1 OPRPN FGF6 NDST3 PIP4K2B PCGF2 PML ADPRS H1-3 HNF1B ZNF606 TAF11 A2M ST6GAL1 CD40 CPLX2 RAB40C ARHGEF16 SPRYD3 C1QA MATCAP2 STRADB NPTXR GPRC5D CEACAM19 ASCC3 MEGF11 KCND3 ZNF596 GHRHR PTGS1 SMAP1 FOXO1 PDCD1LG2 VBP1 MYO5A MIA CARD10 UBE3C PEX11A DPF3 MEN1 KMO HRH1 AKAP1 COX6A2 IKZF4 TCF12 MAP1A FGF3 CCDC177 EDAR SNTG2 DCST1 WDR48 PI4K2A NEUROG1 HLA-DMA UTP20 TM6SF2 ADAMTS20 ADAMTS19 FAS ECSIT HES7 SULT1C2 TTK TBC1D25 UBE2G2 ZNF335 ASPHD1 SHC1 PDLIM7 ZNF862 LEP GGT1 UBE2E3 SEMA3F PCDHA10 WARS1 ZNF843 BPTF PLXNA1 RAB35 CHPF2 KRT33A OBP2A LARP6 ATRX TGFBR2 IL3RA PPP1R2 MYH7 ZFPL1 RDH16 IQSEC1 ZNF426 FUT6 CDC42EP2 MED20 FSTL4 RGS12 SFTPC TNFAIP1 SLC5A8 SMCP PACC1 CD4 ATL2 NCR2 MUC2 H3C12 HAND1 PSG4 DPP10 SLC26A11 TIMP1 PRPF4 RPL37A FCER2 SUPT16H OR10H2 PPP6R3 CYP2A6 TTC38 LYG2 BRD8 CLDN17 PPP6R1 FDX1 RRP15 CIMAP1A ASIC2 PICALM ABO IKZF2 CYP11A1 CCKAR POLR3G FCN1 ZPBP FGF2 ZBTB11 MPPED1 HOXB8 LLGL1 MOSPD3 GCSAM WFDC2 FLYWCH1 OSCAR KNCN DEPP1 SMARCD3 PRG3 GJA8 A4GNT GRIN1 MRPL49 H4C4 DAPK1 BUD13 ORAI3 XCR1 MRAP IQGAP1 CD1C THOC1 NPAS3 ECE2 ADRA1B NUF2 ZNF112 SFTPB FRMD4B DCUN1D4 TSPAN12 TPP1 PNRC1 CHRM4 HCFC1R1 INTS5 ARF5 SPAST PRKCB PRLR ZNF687 ATP6V0A1 OR7C2 NOS2 ACTN4 DUSP9 HCFC1 ARHGEF4 TNC SNRNP200 SIGLEC7 BCL7C MVK GATD3 ZNF771 BRWD1 CASP1 NT5C1A RRP1 AMMECR1L GOLGA2 TSPYL4 GPR84 PCP2 DNMT3L NAA40 RPS6KA5 P2RX2 NIPAL4 SYT5 NALF1 MAST2 PLA2G2D MPO APOA1 PPP1R3F TAL2 PNMA8A ADAMTSL1 SNPH CD33 DNAJC12 SRSF7

Column: 41419_2023_5788_MOESM3_ESM.txt--Unnamed_393
Caption: on five independent GBM expression datasets for all the human TFs [33] (Supplementary Table **S2**)  Supplementary Table S2
Genes (296): DOCK7 KLK5 SLC35D1 DIO2 CHRM5 PRKG2 ACSL3 RECQL FAM3B ST14 MET SHQ1 VGLL2 PNN YPEL3 SCNN1D MTHFR ANOS1 BRAP GLRA2 ADRA2B HAO1 NIPAL4 PGK2 KLK4 IGFBP5 ONECUT2 ESYT1 GLRB CNKSR1 THAP2 LPP SMARCA5 AMHR2 RARG OSBPL7 PHF21A ANKRD1 FCN3 IGLL1 CABIN1 IL6ST AGAP2 TECTA NDST3 FGF6 EPAS1 CORO6 ITGBL1 RPGRIP1 COIL TTC23 GAS2L3 FSCN1 SERPINA7 PRKCI PGLYRP1 EEF1AKMT2 OGFOD2 KCNH1 FANCL ERCC2 GALNT14 TCF20 RHO SOX8 SLC22A6 RFXANK OMP MKLN1 DNAJC16 ARR3 KCNH4 SP140L DUOX1 MARVELD3 SARDH DSCC1 ZFTRAF1 CLDN19 UCN3 SH3KBP1 MRPL58 SPTAN1 SIT1 ADD1 LRRN2 RHAG CTSA CD86 TUG1 AIRIM COL17A1 GP1BB WDR46 GSR KLK13 CCDC68 PRSS1 IL17A ADAM29 SRGN CD7 HID1 PDE1B ZBTB16 ABO RIF1 HCRTR1 PSG9 BRF1 GDF15 TMEM94 INA PCDHGA1 ADRA1A ILK TSR3 PLEKHH3 PLA2G12B MS4A2 POFUT1 MUC3A NFKBID NPHS1 BSND MED26 C1QB MEP1A UBE2M NLRP7 GNAQ CPNE7 PLOD3 HLA-DMB TBC1D21 HEY2 EIF4E IHH LELP1 UBA7 GYPA GABBR1 DCAF10 MC4R LILRA5 SEC14L3 RTN1 PRCP FCER2 CASR C18orf21 SPHK2 FNTB IFRD2 GBA3 KLHDC10 DDC NOXO1 PTGR3 MAP3K9 ZBTB4 H4C7 SLC6A7 PROZ CAPZA2 DRD5 PLVAP TCL1A VPS35L ACTL7B PRSS50 DNMT3L HTR2B CRYAA TLK2 MEPE CRTC1 EVPL KLK3 SFTPC CEMP1 SLC23A2 FGF8 TM7SF2 TCF3 ZNF14 H2BC14 RNF214 SERPINA3 BTNL3 FOXB1 QPCTL UBOX5 PLS3 SACK1D DYRK1A CCDC60 SLC10A3 ZNF177 PCMTD2 MUC5B CLPB MYOM2 WDR13 CLDN17 ZNF614 TRRAP OR7A5 MAGEA10 GHDC SMARCE1 USP2 B4GALNT3 MCFD2 CUTA RFTN1 H3C12 INTS1 PRKG1 CERS6 GBP1 GALK1 ZCCHC4 PPP4R1 OSCAR OPRM1 PPP2R2C CD46 MYH14 SPTBN4 STK11 AKR1C4 RAB11FIP3 JUN COMMD6 AIF1L CLDN9 RBBP4 ARF4 NT5M GAST TSPOAP1 SPOP RBMS2 ITCH ZAN HTR1B BTBD8 RTKN2 ZNHIT2 RAE1 TAC1 TRIO MVK VAMP8 P2RX2 ADARB1 GALNT8 DHX9 CACNG5 GNA15 PAFAH1B3 ATG5 PDE4A CASP5 MMP11 PARP9 MST1R ZNF239 SRRT LAMTOR1 TMCC1 CBARP CAMK4 CPNE6 ATXN2 CHRD HOXC11 OR51E2 MTMR8 FKBP2 CDH6 SUMO1 SLC4A1AP SAMD10 HROB IFT22 NCR1 RPL18 TMEM39B MFSD1 CYP1A2 SPTBN2 IMPG1 SLCO1A2

Column: 41419_2023_5788_MOESM3_ESM.txt--Unnamed_394
Caption: on five independent GBM expression datasets for all the human TFs [33] (Supplementary Table **S2**)  Supplementary Table S2
Genes (285): ZNF79 ZNF146 TRADD AAAS TSC2 WAPL SLC16A7 DCST1 MSH4 LRR1 CYP2A6 NADK EHD2 MADCAM1 NHERF2 BRF1 MMP11 TPM1 ZSCAN32 H4C13 ZNF763 CACNG5 SMC4 KIF5C OGG1 RUSF1 ZNF804A NARS2 RBM41 ZBTB47 CPLANE2 DRP2 ZNF717 CDKL5 DENND5A LRRFIP1 PLA2G6 EWSR1 NR2E3 CDK14 ATP2C1 TMEM100 LRAT GRIA4 DUS2 CAMSAP2 CCL13 HOXD1 NACA2 CXCR3 SBF1 GFOD1 LILRB1 ARHGEF16 EIF3L SC5D SRRT CCNF EXO1 TEX44 SIRT6 USP29 AP1M1 ZSCAN9 SACK1C IL36A CHRNB2 RPL3L STRA6 RNF39 KNCN HAAO TEX11 NEU3 LPXN HNF1B PCSK6 HLA-DOB IRAK1 NGF DDX31 FIZ1 THOC6 C19orf44 FRMD8 SETD2 GAD1 FGFR4 ADAMTS5 KCNH4 PRKCG CROT ADRA1A PDXP LPL PIWIL2 TSPAN4 MINPP1 HOXC12 SCGB2A1 GCG TBCA CABIN1 OTC ADGRG2 N4BP2L1 ABCC3 NUP155 TSN SLC28A3 CYP4F2 ELK1 MAP4K1 FERMT3 MOB3A GALNT8 PHGDH SH3BGRL3 ARHGAP25 EIF4E2 SIM2 CEBPE PML SYMPK H3C1 MINDY3 UBTF LCE1E ASB2 STRADA MAPK15 TPSG1 SLC19A1 PPP1R26 FBXW7 GLRA3 ADRB1 FUT6 HMGA1 FBXO27 LIMK1 NIP7 SETD5 MCF2 TRIP6 ZNF627 C2CD2L PPP1CB TXNDC17 CFAP20 PARP12 PSMC5 PEX1 SLC22A6 GNS HAS1 ACTN3 PAPPA2 NADSYN1 ACAP1 MMP20 MGAT1 OPRL1 SNRPB2 RAB25 TAOK3 DR1 P2RX2 RNFT2 PDGFB RBM10 LSM8 MBIP CLCF1 TAC3 RNF113A KLK7 NREP PTGIS CDCA7 B3GAT3 CCL21 SIK2 MYOF CSTB CARD10 CD160 GFI1B MS4A1 ALOX15B SACK1A BRSK2 PRKCQ DCUN1D1 INTS1 ZC3HAV1 CIMAP1C GABRA4 KCNAB2 POLA1 ACP4 COQ8B ANKRD36 CFAP57 ELANE NKX2-8 ANKRD60 VPS72 SSX5 LCE3D STAT5B GALNT14 PLXNA3 PRRX2 TNFRSF13C SLC5A3 CD163 DOP1A CXCL14 LRRC45 TRPC7 H2BC3 RIMS2 ITPRIPL2 SERPINH1 CEMP1 OR2B2 RHOF TM7SF2 ACSM3 TMBIM1 HSDL1 NRXN3 DNAJC13 SYNJ2 DOK1 YAF2 PRND CDC42 ALDH1L1 STBD1 SPTBN2 HGFAC LARGE1 SLAMF7 TNFRSF19 GARIN5B GZMA TEF EPN2 PITX3 PRPS1L1 UTRN DDAH2 NCKIPSD PRR14 GTPBP2 FXYD2 L3MBTL1 CSMD1 NUP50 SPATA9 CLEC1B CAMKV ECE1 AKR7A2 BSND RUNX1T1 SYT12 MST1R ANKRD13C PAGE4 F11 OBI1 ATP4A IL2RB PTK2B CR1 HES6 MRPL42 APOBEC2 GJB5 RASGRP2 EI24 NCR3

Column: 41419_2023_5788_MOESM3_ESM.txt--Unnamed_395
Caption: on five independent GBM expression datasets for all the human TFs [33] (Supplementary Table **S2**)  Supplementary Table S2
Genes (296): RTCA PSMD4 SLC29A1 SHANK3 CLTCL1 RBMXL2 LENEP CDKL2 PRKCZ DNMT1 KLK12 MTRFR HCN4 SREBF1 ADH1C ARTN HNRNPK SLC22A11 PEA15 DNAH1 FNDC3B DHX34 CCPG1 ATP2B3 PRPF31 PPM1D OR1A1 SMPDL3B OR7C1 OR2H1 MASP1 MEI1 CYP2B6 SLC39A1 HMGCS2 KIF23 PHOSPHO1 PSMB2 TRIM29 ALDOB FLYWCH1 RUNDC3A OR10J1 IL1RAPL2 IRF1 CD86 KATNAL1 PIP5K1A RNF126 CMTR1 TIA1 PLAAT3 ZNF84 MCM7 PLP2 PLIN4 GLIS1 CXCL3 HIPK1 REV1 ADAMTS7 ASB12 PDE7A GABRA1 MED21 HIF1A SLC35A2 GK2 C16orf82 KLF1 HNF4A CACNA1E TCF3 CST6 TLE1 OR10C1 ADCY1 ZNF335 GOSR2 SACK1D TGM2 KLHL10 RMND5A SCN2B HFE HRG ACVR2A ERBB3 APCS DCHS1 PRDM9 MBD3L1 ZNF292 HLA-DPA1 NECTIN1 ABO PRSS21 NEUROD4 PLD3 MMP3 PHLDA2 TNFRSF19 PRRG3 PSRC1 PGLYRP4 CTTNBP2 PRSS16 TSG101 TESMIN BCL2L12 ROCK2 CCN4 POU5F1B MRC2 SPPL2A SERPINA2 MAB21L4 ANO2 EPOR TMBIM1 ATF6B CDK6 SLC35F6 CCT3 DEFB121 PRAF2 SERPINH1 TMEM184A C2 GOLGA3 RAB3IL1 SMIM14 LRRC4C C22orf31 DNAJA4 METTL13 GNLY USF2 CSNK1A1 VIPR1 OTUD5 IL23R CLDN19 ANKRD23 KMO SLC6A15 NFATC1 CSF2 MAPK8 TMEM94 GZMM GJA5 F2 N4BP2L1 CYP1B1 TP53I3 ELAVL1 H6PD CFAP45 NUCB2 ZFP41 MFSD12 ZW10 FOXO3 BTF3 TOP3B SLC35C1 ZC3H15 SRC GHRL TDRD3 PTGES2 NAA40 PLA2G1B SPTAN1 MTCP1 MET NIPBL CEP85 KCNAB1 RASSF7 ITIH4 IL11 PDX1 GZMK ZNF202 ABCA4 FRMD8 DOCK9 GJA10 SLC2A9 CLEC10A SLC6A20 GABRA5 SMC6 P2RX2 SYTL3 CDHR1 SRCAP ST14 PTGER3 DLG4 ELANE MDGA1 TFF2 AURKA CCDC85B XRCC1 SMAD3 ANGPTL7 CCDC97 TPM3 PAIP1 EFTUD2 ZNF626 PYHIN1 MLLT10 SERPINA4 COL6A2 HS2ST1 SINHCAF DOK3 COL27A1 TSGA13 TAGLN2 PMEL HBZ LARGE2 ELOVL3 WSCD1 CLINT1 OVOL1 GUCA2B CAPN11 FXR1 MAP3K5 MND1 KCNJ12 PPP1R14A TMEM248 SGF29 SLC13A3 CARD10 CEP43 WDCP SCTR ILDR1 SPMAP2 INPP4A ATAD2B ATN1 SDK2 CHL1 CRHR1 RARG CPA5 GPR135 KCNE1 ATP2B4 PUS7L FEV MTAP TNFRSF11A DDX19A CKM ABCC6 ATP2C2 H3C3 P2RX6 SCN2A CCDC17 CENPA TP73 ZBTB33 CXorf58 PPIB CLEC4M B3GNT4 DDX25 UCKL1 HES6 HCAR1 KIR2DL5A LARP7 OPRPN WDR33 NFIB FAM181A ZC3H7B ABHD3 ZNF488 JAK1 PITHD1 YJU2B ZNF576 MARK4
